Source: Rummagene, which extracts columns of genes from supplementary tables. Genes are given as human symbols even where the study used another organism, and not in the table's order.

Genes (9): IL10, IL4, IL13, IL5, IL2, IL17A, IL7, CCL2, IL6
Column: cc5783.nxml--Cytokines
Caption: and discrimination was considered adequate (AUROC > 0.7) only for IL-8 and MCP-1 (Table **5**)  Performance of cytokines in predicting 28-day mortalityIL-8MCP-1IL-6IL-1βIL-4IL-10

Paper: PMC2206478
